Paper: PMC11089419
Source: Rummagene, which extracts columns of genes from supplementary tables. Genes are given as human symbols even where the study used another organism, and not in the table's order.

Column: supplementary_data_bbae230.xlsx-Table_S2-DEGs
Genes (501): PPP2R1B, AP1S2, EOMES, MICAL3, SERINC2, DOCK4, PBX3, RASSF2, DRC1, LOXL1, CBX2, NR1D2, LRRC7, NYNRIN, EPPK1, YY1, AMD1, PLXNA2, EFHC1, NFIA, PIP4K2A, MYADM, KLHL1, DSP, RAI14, H1-0, SEZ6, DYNLT3, RSPH9, ATP5MC1, SLC16A3, LRRC58, CHL1, LPP, SDC2, ITGB1, DENND1A, NUP93, ZFHX4, LHX2, CHRNA3, PDE4DIP, MFNG, FAT3, SLC7A8, IPO7, PTPN21, DDC, ABLIM3, ADA2, MDK, TP53I11, PREP, BBX, MAGI1, TCF3, LETM1, SLC35F6, RORB, NPTXR, SSBP3, LMNB1, ZMIZ1, GPX7, SPRY2, SINHCAF, FKBP9, POU3F2, SMARCA2, RBM7, LHX5, RFX2, ZIC2, GRIA4, CNGB1, SCG5, NEUROG1, MAP1LC3A, THSD4, ARC, HMG20B, ID4, NTRK2, SCN9A, TENM1, ZNF331, CRABP2, TEAD1, CCDC152, GRIA2, CNEP1R1, GNAO1, EMX2, RND3, PTPRU, ABTB2, TENM2, NSG2, ACSL1, ZNF83, ELMOD1, RCN1, SERPING1, ATXN1, NR6A1, P4HA2, ADGRB3, RELN, NETO2, PRXL2A, SCN2A, LIMD2, FOS, RABEPK, MLLT1, PTP4A3, SH2D3C, PDE4D, NCAM2, DCC, VCAN, RSRP1, CLSTN2, RASAL2, ACVR2A, TBR1, BRINP2, TRIM36, PEX2, PRRG3, SLITRK2, PDLIM7, TUBA1A, NEGR1, LIPA, C12orf75, ST7, NME1, SIGIRR, MEF2C, WHRN, SH3BP5, ARID3B, ZNF583, SYNE1, POU3F4, EPHA5, PLAGL1, STK33, ST18, PIK3R3, ATP1A1, PTPRH, ARHGEF26, LIMCH1, FOXP2, ZNF219, SYNE2, TRDMT1, CD276, IGSF9, POU2F2, PCSK1, DDB2, MYH9, LMO2, ST8SIA3, FOXG1, MEST, CYSTM1, DPF1, ZNF302, CHRNB4, PALLD, REC8, PLEC, GLRX, NUAK2, RAB3B, IER2, DMRTA1, ADCYAP1, NKAIN4, PLK2, OCIAD2, CD151, STRA6, SLC26A11, PDE4B, PTGR1, SERTAD4, CLGN, LRP10, MYT1L, P4HTM, MACROH2A2, PRTG, IGF2BP1, NME3, SCUBE1, SLC25A44, TFAP2A, COL6A1, KLHL24, SIX3, CLIC1, MID1, WASF2, DKK3, TAGLN2, IQGAP1, ONECUT2, ANXA2, DYNC1I1, REEP1, SLC29A1, CXXC5, MMRN1, PCDH9, SNX10, PHACTR2, SRI, APBA1, HDAC5, DSC2, ZEB1, SCN1A, AHI1, PCBD1, ATP2B1, CDKN1C, CADM2, FUT9, BTG3, GLUD1, NDRG1, ANKFN1, TLE4, WNT3, PLTP, FSBP, SMIM18, CHP1, BTBD17, PRTFDC1, LIN28B, MYO6, RBMS3, NCAN, KRT8, FAIM2, CHD7, SELENOT, TIMM17A, ADCY1, MSN, TRAF6, SLC12A7, IL17RD, TOX2, SNCA, MCUB, FANK1, CPNE3, ELAVL4, ARMCX5-GPRASP2, FZD6, PRKCG, RGMB, CFAP298, BLVRA, SCG2, ERCC6, MMP17, PIK3IP1, ADGRL1, NACAD, GNAI2, EPB41L4A, SMIM19, BCL11A, ABLIM1, BCL11B, OSBPL5, CRACR2B, PLCH1, MYO10, PPFIA2, RTKN, ANAPC15, QKI, ADAM12, ZBTB16, PLCD1, LDLRAD3, TMEM107, EXD3, RFX3, MAT2A, PKIG, TAC1, CACYBP, RFC4, TRH, OTX2, PCSK2, NEXMIF, CNTN5, TSTD1, MPC1, RABGAP1, DNAJB4, DLK1, ULBP3, ATP6V1G2, TMEM200A, RIPOR1, KIAA0319, TSPAN17, SEMA4D, RBFOX1, PTPRF, INSM2, HMGB2, SCN3A, PDE2A, FEZF1, LYRM9, TEX9, RSPO3, SHC2, TES, ARMCX1, SNAP25, WDR54, DUSP3, CERS6, GPR176, TRMT1, MAGI3, TPPP3, GNG5, CTDSP2, CNGA3, SCRN2, KCNT2, NEFM, VAT1, JUND, FSTL1, FGF12, GSN, FGF13, ZNF467, CILK1, HSD17B12, ENOX1, STN1, GULP1, EFS, ISLR2, NME4, ZNF536, JUN, MFAP2, SHISA2, ESYT1, GSTM2, CHMP2B, PID1, NRXN3, PON2, RUNX1T1, LHX9, GALNT2, CAP2, ADGRL2, NTRK3, PERP, AASS, ERBB4, PAN2, AK4, H2BC21, DPCD, ADCY2, GNG8, RAB3C, ST6GAL1, LYPD1, THSD7A, SDF4, MDGA2, EPCIP, UNC80, CPXM1, PCBP4, TFAP2B, WLS, KLHDC8B, TAPBP, ARID5B, NR2F2, EPB41L3, NEUROD1, LRRIQ1, SLC35F1, IGFBPL1, MMP16, RAB11FIP2, CYB5R3, SLC1A2, DENND3, C20orf96, VAMP3, PTPRN, CLU, CCNB1IP1, ANK2, GPX1, DLL3, TAOK3, NR2C1, FBLN1, EPHA7, NTM, MANBA, RASGRP1, SVIL, HPCAL4, EFNA5, ABCA1, BRINP1, UNC13B, SLC25A13, PAX3, FUCA2, NEDD4L, PEA15, CAST, SHKBP1, MN1, DTNA, SLIT2, ACHE, LRFN5, ONECUT1, SPRY1, ADGRV1, NRIP1, APC, LDAF1, GPR149, IGDCC4, RBP1, CST3, ZIC4, ITM2C, DOCK11, KHDRBS2, TMEFF2, KLHL13, BAALC, EZR, PPP2R5B, SRGAP1, PTPRZ1, PRSS23, SLC25A4, GCK, SMCO4, PDLIM4, TSPAN13, GSE1, KATNBL1, RBBP7, KLHL5, FABP7, RET, MEX3B, KCNJ6, NRP1, S1PR2, PCNA, SCD5, PDIK1L, ETFB, PPP1R17, REEP3, GRIN2B, SBK1, TOR2A, ZIC1, ALDH7A1, RFTN1, TIMM21, PLEKHG4B, CPAP, TMEM45A, CBFB, PCYT1B

Column: supplementary_data_bbae230.xlsx-Table_S4-DEG_name
Genes (676): FADS1, SERPINB1, NEFL, IFI44, ZNF300, SRP14, BEGAIN, RPL37, SLC39A10, TMEM59, TMEM176A, ITM2B, TSPAN17, POU2F2, SLC25A3, ARL6IP5, TBPL1, TNFAIP2, TMX1, DNAJB1, ADAM12, GSN, CD63, PLXNA1, DNMT3A, GLUD2, LIN28B, QNG1, PSMC4, CFAP300, TTYH1, ARL3, ESRRG, RPL19, SLC2A1, GABARAPL2, HSPA1B, CERKL, SRI, FABP7, RPS25, PPP2R5C, WFIKKN1, RPL21, ISL1, HLA-DPB1, CST3, PTGES3L, HACD3, PAX3, PSMB1, RAB3B, ENO1, MAGI3, RAD54B, H3-3A, GLRA2, TPM4, EIF1, GRIA4, GSTP1, CHL1, PARM1, AKAP9, CCDC152, BAIAP2, CFAP298, FEZF2, ARMCX5-GPRASP2, SORCS2, DNAJB6, CLU, MAD2L2, PRTG, PTPRS, BDNF, SLC26A11, NME4, TLE4, RCAN3, AK4, GET4, TUBB, ZNF215, ZMYM2, CNOT7, TMEM9, ROBO3, LRRC61, CDH2, ST8SIA3, MEST, DTL, RPL11, TENT4B, SMCO4, CRABP1, MAGED2, RPL7, PCSK2, RAB34, UNC80, BSG, TRHDE, NME1, HSPH1, FOXP2, S100A10, MICOS10, CLCN3, SNCA, ULBP3, CCNB1IP1, FGF13, GFY, CAPN15, NDUFB8, SSBP3, ABTB1, SH3BP5, MAP6, CELSR2, FBXO2, BCL11B, HSPA1A, COQ9, GNB2, PKM, PRKAR1A, RAP1B, ONECUT3, CD99, ERP44, PTPRZ1, SLITRK2, SCRN2, ZNF835, RAB11A, RTL8C, OR5A1, SLIT2, IGF2BP1, SYT11, SNX10, ARID3A, ADGRG1, TUBB2A, NIPSNAP2, POU3F3, KHDRBS2, RPL35A, SLIT1, NKAIN4, SLIRP, DCTN2, GPX7, TUBB2B, SHMT1, EFHB, RPL9, DDAH2, SIAE, ATP6AP1, SPOCK3, PTTG1IP, DENND1A, ZNF395, KLHDC8B, ATP5F1E, CCDC88A, EPHA3, MEIS2, FZD6, EPHB1, CYRIB, CD55, RPL39, RIMS2, TAC1, ZFHX3, ZDHHC2, JMJD6, MYADM, TAGLN2, GNAI2, KLHL24, ZEB1, BRINP2, NUP93, NIPA1, ACVR2A, SHISA5, DCC, CACNA1G, NEUROG1, TBR1, SMARCA1, TWIST1, RHOA, LHX9, STON2, EYA4, GNAI3, SMIM18, SPAG6, EFHC1, CNGA3, CPNE1, ZNF354C, CCDC167, PHTF1, MORF4L1, APLP1, GLRX5, HK2, PSMA5, NNAT, CMYA5, KMT2E, INPP1, ARRDC3, RPL41, SERF2, PHACTR2, RFX3, FAM219A, TPPP3, PAM, GSTM1, PDGFRA, BHLHE22, PODNL1, LYPD1, KLC1, UBA1, NEUROD1, MYL6, TCTN1, YY1, C8orf76, PTGES3, NR2C1, CEP57, C11orf87, CAMKMT, CLIC1, PRSS23, NDUFB4, TUBA1C, LIPA, HMGB2, APH1B, TMEM143, CD151, NEDD4L, NEFM, SNX14, CCN5, TRIM65, FXYD6, BMP3, IL17RD, POU4F1, CDKN1C, NETO2, SMN1, GPR39, ANXA2, MEAK7, ARC, HILPDA, MACROH2A2, PCSK7, CGREF1, MAP1B, PCTP, MYEF2, PLD3, VKORC1, PLXNA2, PLCH1, TENM1, MSN, CFAP43, GCK, ETFB, ANK2, JUN, FBLN2, ADCY1, PPP2R1A, VAT1, TPD52, TUBA1A, COL6A1, SUMO2, CHMP2B, KCNRG, TEAD2, ISYNA1, PCDH9, SCN1A, SCUBE1, SPAG4, GSE1, SSR3, LEMD1, GRIA2, WDR54, GNAO1, KLHL5, ONECUT2, NOMO2, FANCG, RGMB, DNAJB2, RBM15B, ARLN, MSI1, BEX3, CASP7, ARHGEF26, IRX5, CDC42EP1, RBM7, PON2, UNC13B, TRA2A, NFRKB, PLAAT3, RELN, RAI14, HSP90AA1, ALDH7A1, LRRC7, EBPL, MAPK3, CFAP36, SDC2, GFRA1, NPAS4, PACS1, PFKFB3, ATP5F1B, LIN28A, PEA15, CAPRIN1, JUND, GLUD1, FSTL1, FOSB, H2BC21, IGFBPL1, LMTK1, SERPINE2, WHRN, TMEM258, NRP1, ETV1, NAP1L1, HSD17B12, MN1, CSKMT, KLF7, OLFM1, CCDC191, SMARCE1, AP3S1, NACA, ZFHX4, PKIG, RASD1, SAMD3, BTG1, CFAP91, MAGI1, CADM1, STMN1, DDB1, EPHA5, NRXN2, ZNF83, PIK3R3, PCBP4, RAB3C, FHOD1, ENAH, NFIA, CAP2, DIXDC1, LDHB, HOXB2, BCL2L1, FSCN1, AP1S2, CFLAR, QDPR, AGTPBP1, TNFRSF19, ISLR2, ACACA, THSD4, UBE2E3, CYCS, EFNA5, CEP112, ERCC6, SPON1, PRRG3, TUBB3, EIF4H, SLC25A6, GPX1, RPS29, CTNNA1, ZNF638, PTPRF, CYB5R3, KIF5C, WSB1, SH3BGRL, RMI1, ZMYM3, GINS2, FLRT2, ATP1A1, DUSP6, SYT9, H3-3B, MT-CO1, EGR1, P2RX4, SDCBP, GOLPH3, PCSK1, THSD7A, NSG2, GPR176, PRXL2A, ZFP64, TPI1, TRIM36, TENM2, ARMCX3, COL3A1, GALNT12, CRMP1, HSF4, CNN3, NAV1, PGK1, DLL3, ARMCX1, DDX39A, DRC1, PFDN5, SH3BGRL3, ATP6V1G1, ABCA1, HMGA2, TUSC3, P4HA1, LRIG3, SINHCAF, RCN2, CPNE3, TEAD1, IER2, DLK1, YWHAE, TNNI1, PREB, CENPL, CYP26A1, SRGAP1, ADCY2, RBM38, CLSTN2, CTNNB1, SLC16A3, CHD7, MECOM, ITGB1, HS1BP3, TMSB15A, CBX5, SORCS3, DDX5, SNX6, NICOL1, TAGLN3, PSMD14, PLEKHG3, CHN1, CNTN2, TSTD1, IGF2, ULBP1, IGSF9, NFASC, SCG5, CHCHD10, ARPP19, CASC3, CIBAR1, KLHL1, DARS1, DCXR, RUNX1T1, RAB11FIP2, ROBO1, KCNIP1, TUT4, ISG15, C19orf81, EOMES, DPCD, CLDN3, ZC2HC1A, SEZ6L, HMGN3, TMED4, VGLL3, FBLN1, RIMOC1, ITM2C, ERBB4, SYT4, TNFRSF10B, SYNE2, RBBP7, TBL1XR1, GABARAP, OCIAD2, NIPSNAP1, MPC1, HSPA8, MMADHC, PDK1, RPP40, RECQL4, ATP2B2, CCDC40, IRX3, BNIP3, MYT1L, NUP210, FIGN, KTN1, PET100, NCAN, MAGEH1, MTMR6, ZYG11B, NEDD9, FHAD1, TPP1, KRT8, DDR1, NEGR1, PRDX1, ZNF536, RPL34, PSAP, RPS14, UNC5A, EPHA7, RPL37A, CDK16, LMX1B, OTUB1, RFTN1, NUDT17, UNC5B, RBM25, FUT9, FAM167A, CKB, EFNA2, VRK2, FMNL3, SCD5, UBB, KATNBL1, NAMPT, RASGRP1, NOP10, MDK, ELMOD1, LUC7L3, RND3, BCL11A, SPINK5, DNALI1, ELAVL4, DPAGT1, PDLIM7, NRGN, NSUN5, PEG10, ESD, PLCD1, GOLT1B, MAP1LC3A, FAT4, FAM110A, MPST, GPR22, ID4, NFIB, PWWP2B, ANKRD10, TADA1, ZIC1, ARHGAP24, FZD10, ARFIP1, ZNF738, RTKN, CASP3, RSRP1, GSTM2, GLG1, ARGLU1, PPM1G, LDLRAD4, IGFBP2, GRIK2, RBPJ, HSP90B1, PPFIA2, PSMB7, NACAD, RHBDD2, HECW1, ARF4, SLC44A2, DYNLL1, BEX4, ACADM, RBP1, VEGFB, PRTFDC1, DKKL1, DUSP10, NECTIN2, CENPW, SLC37A1, SPRY1, MYO6, NTM, TMEFF2, PBX3, GNAS, PRPH, FGF12, PDCD6IP, HES6, ADGRB3, MEX3A, ZNF219, TP53I11, ATP5MC2, SAMD8, SERP1, DMRTA1, SPDYE21, CD200, TCF4, GRK5, LNPK, PIK3IP1, PRKG2, CA10, RPL23, GALNT2

Column: supplementary_data_bbae230.xlsx-Table_S5-DEGs_name
Genes (663): CAPN6, SLC26A11, GLUD1, PARP9, KIF11, RHOXF2, PLTP, KCNJ11, OR2W3, RORB, TPPP3, ACSM6, MYO5B, PTGS1, TGM1, OPRM1, LEKR1, YY1, TGFBR3, PCSK1, APCDD1, TFAP2B, ATP1A1, SCG5, BRINP2, PDZK1, GALNT10, PPP1R17, KLF4, CBX2, TUBE1, B3GNT8, SEZ6, LHX9, OSMR, GPX8, CDCA7, SKA3, RND3, CLSTN2, PDGFRA, RAD9B, EFEMP1, CSGALNACT1, RELN, PTPRZ1, ZIC1, RAB41, CLEC2A, C16orf82, PRRX1, TIE1, HNF1B, LRP1B, DYNC1I1, SEC14L5, HDAC5, LRRC56, TGFA, PERP, H1-0, AASS, PCBP4, RAC2, FSCN2, GALNT2, GULP1, GPR63, EPHA3, ATAD2, MYB, ALX1, PTPRN, BCL11A, ADCY2, GRIA2, WASF2, CYP11A1, LIMCH1, NR2C1, S1PR2, TSTD1, NXPH2, COX6B2, MAP1LC3A, PPP1R3B, NEGR1, FSTL4, USP6, ADM2, CHL1, LACC1, RIMS2, COL16A1, DTNA, ZBTB16, TRARG1, ASPNAT, RYBP, MYO5C, DLL3, ENTREP2, ISLR2, PCGF5, ARHGAP11A, P4HA2, WDR54, CALCB, MYADM, FGF13, DUSP3, ADA2, OR56A4, UNC80, STAR, SPAG11B, TPD52L1, CLGN, FHL2, SGPP2, ONECUT2, RAB3C, SLC12A7, IL10RA, KISS1R, CREB3L3, MMRN1, MAGI3, FAM181B, LAMA4, MDH1B, FBXO48, SH2D2A, APOBEC3F, ZDBF2, PDLIM3, PDGFC, SLC24A2, RAB3B, ATP4A, RIPOR1, MYCN, ALDH1A2, CD52, FOSB, ARHGAP4, PEX2, EFNA5, PLCD1, PLA2R1, PIP4K2A, ARHGAP25, IL17RD, SELPLG, TNFRSF10A, NWD2, CSKMT, ANGPT4, FGF19, EPHA5, LRFN5, RBM44, GPR61, NET1, SHISA2, PDE4D, PTGER3, ADGRD1, CD300LG, ZIC4, GRIA4, ZNF536, TP53I11, KLHDC8B, KLHL13, CCDC158, ANGPTL1, P2RX4, LDAF1, CASP3, MATN4, SCN9A, DYNLT2, VIPR2, ZNF852, PDLIM4, GRIN3A, ABCC4, LRRC43, PBX3, PREP, TAS2R19, SMARCA2, VCAN, IER2, SPATA4, SRGAP1, GCK, EPPK1, MYO6, ABCB4, TMEM244, RARRES2, SENP3, CD164, ATP8B3, JUN, RSPO3, NEDD9, LDLRAD3, MPZL3, NEUROD1, RASGEF1A, SLC7A8, ERBB4, C8orf48, PRICKLE4, SDC2, VWA2, FAM114A1, CISH, KATNBL1, IGSF9, KREMEN1, NAT1, GALNT14, HAS3, PEA15, ZNF83, SEMA4D, PWWP2B, HOXD9, BBOX1, CPQ, ADGRV1, GP6, DPPA4, SOWAHD, PEAR1, BLNK, STAT4, NTRK2, GPR158, GSN, SHMT1, GABRE, ARHGEF26, CDCA5, DDT, RASIP1, EFCAB12, NEFM, PXMP4, ANKRD53, NEBL, MPV17L, APOBEC3C, PRSS23, ITM2C, RNF207, L3MBTL4, C1QTNF7, MYO3A, RBP1, KCTD14, SACK1G, DDC, ADGRB3, SIK1, RNF128, DCC, PLAU, TGFBR2, EGR1, RIN1, DKK3, ARHGEF16, CNGB1, MEST, SLC35F1, ITGA6, RDH16, CHRNG, OLIG3, ARSI, LRRIQ1, PDE2A, MSN, TRH, ZNF835, TPM2, SLC25A13, JUND, CNGB3, MMEL1, LRRC36, FAM53A, SLC19A3, PCBD1, RXFP4, MB, HLA-E, NKAIN4, TEAD1, RAB11FIP2, PHF24, NR2E1, KLHL6, SOCS5, LRRC75A, REC114, EPCIP, CCDC192, ZNF547, TAGLN2, SIX3, WNT10B, SGO2, NUDT18, SPTSSB, IQCJ, TBR1, RABEPK, THSD7A, PCDH20, MN1, H2BC21, TNFRSF11B, ALDH7A1, PHOX2B, LHFPL2, DENND1C, REEP1, CIBAR2, SINHCAF, CPNE3, GPR176, SCUBE1, NLRP3, HSPB8, KCNT2, STARD5, HPX, FBLN1, BTG3, HOXB8, ANO1, HMGB2, ZNF816, CYP2E1, FEZF1, TRAF6, PXDNL, VEPH1, CCNB1IP1, PLXNA2, PAX7, ZNF763, CTSK, SPATA31H1, PLXDC1, SH2D3C, SYTL3, ALG1L2, NT5C1A, HPD, KIF12, RBFOX1, DGKK, C1QTNF12, KLHL5, EOMES, RLN1, SLC1A2, ACHE, TEKT3, MAMLD1, MBP, CNGA3, KCNQ5, FAIM2, MDK, TRIM56, STRA6, RAB27B, NCAN, ARMCX1, ONECUT1, RBP7, TMEFF2, AQP3, BHMT, RFTN1, KIF2C, RCN1, NRP1, C11orf87, CAP2, TMPRSS9, ARR3, LAMC1, NFIX, ABLIM1, STEAP3, ANKRD23, CLU, LRRC63, CAST, BBX, FMOD, SLC17A6, ADCYAP1, WHRN, P4HTM, YBX3, SMCR8, C6orf163, LHX2, ATRIP, ITGB1, TMEM176A, RRS1, FMNL1, CCN2, CFAP161, RASGRP1, NME3, HOXB5, PCSK2, SCN2A, SERPING1, SYNE2, OSBPL10, THSD4, TMPRSS13, PGR, ANK2, LMOD3, KHDRBS2, CHMP2B, PLD6, STK3, CHRNA1, STK11, SLIT2, TENM2, OCIAD2, EPDR1, KCNF1, PADI2, NDRG1, PUS1, TCP10L, LPAR5, MYLK3, PON2, WNT9A, TSPAN1, TNFRSF10C, BRCA1, SLC29A1, FABP7, PALLD, NPPC, IHO1, CLIC1, REC8, ARC, COL24A1, BARHL1, LIPT2, F13A1, MRM1, SNX33, CYSTM1, HPSE2, OCA2, TNNC1, ANKFN1, LIN28B, IFT57, ANKRD65, MAGEE1, PALM3, RGSL1, MFSD2A, EMX1, SLC16A10, CCN5, MAP3K5, ZNF296, MFNG, ARID3B, DSN1, TRIM47, CPXM1, GPX2, ELAVL4, FOXP2, CALB1, ATP2B1, PRTG, MYO10, ANXA13, LGI4, EFHC1, PGBDF, ANKRD20A1, SCG2, TES, NNAT, ESYT1, SLC25A48, PDLIM7, ABTB2, EPB41L4B, ZEB1, PDE4B, CDKN1C, SAV1, CRABP2, PLEKHA2, ANOS1, ISLR, HOXC6, FOS, AK4, RSPH9, POU3F4, IRAG1, MASP1, NFIA, GNAI2, PGGHG, ANGPTL6, TADA2B, KRT8, ENTPD1, KRT18, ADORA1, DACT1, GSTM2, SHFL, EZR, IQGAP1, TPTE2, ST6GAL1, ABCA1, ANGPTL5, GPR149, SLCO1A2, TCIRG1, RXYLT1, IL27RA, CLDN4, NEDD4L, DLX2, FAT3, NSG2, PLIN4, GRIK4, PLCH1, PYGM, SCIMP, TAC1, FOXO4, IL13RA1, A4GALT, MYO16, CASR, TRAIP, DOCK6, DCHS2, ZNF157, DBH, ACTG2, GALNTL6, GPX7, PSPN, COL12A1, CD276, FUT4, PPP2R5A, HEY2, UNC13B, CXCL16, REEP3, ETV1, RSRP1, SPRY1, BAALC, CES1, POU3F2, FSTL1, PRORP, RAB32, CAPN3, KIF19, LFNG, OR5A1, WLS, ALOX5, MYO1E, HRC, COL6A1, AKAP14, ZNF215, PTPRU, ZNF525, ADAMTS12, SNX10, DSC2, RECQL4, TAF5L, CRHR2, LYPD1, GYPE, ADAMTSL2, ITGA11, ENPEP, CPA5, DGKB, NPPA, ID1, FOXG1, CPT1A, ZHX1-C8orf76, RBM7, ULBP3, GHRL, NME4, DLK1, FREM2, EMX2, CD302, DENND1A, POU2F2, NEDD4, BTBD17, OTX2, DLX6, NNMT, ANXA2, PDGFD, ID4, PLCXD3, MTMR6, ZFHX4, ST8SIA3, MGAM, EPHX3, SPAG17, STBD1, CPED1, DNAI3, MERTK, CD83, OLIG2, RILPL2, CKM, THBD, SSH3, GRIN2B
